Paper: PMC4992024
Source: Rummagene, which extracts columns of genes from supplementary tables. Genes are given as human symbols even where the study used another organism, and not in the table's order.

Column: 11010_2016_Article_2776.nxml--Gene_symbol
Caption: A total of 7**1**  The alterations in gene expression levels in TRPC1-silenced Huh7 cellsMARK2ELAVL3MDM4CXorf40ASNORD13IPO7IPO7P2CILPPTHLHACAP3HNRNPKP4FXYD5TAOK1KLHL28HNRNPA3SFXN1TEX28ARL2MIR4444-2C17orf67RN7SL657PITLN2CXorf40BSPAG8SMCPSLC7A5P1COL4A2DUSP8PRPS2CD1CTBX21INPP5 KSUDS3IPCEF1CLIC5SOSTDC1DTD2MAGEB3LGALS9SLC7A5P2ADAMTS8HSPA6CES5AHERC2P2HERC2P9HSPA1AUAP1L1SCNN1DANKRD1AMY2BAHDC1STSC16orf71ZNF354ACCDC93TRAF1CEP120FAM234AGALNT2SEC24DSGTBVN1R2LRRN2PSMD4FAM81ASNX10TTTY14HKDC1SLC1A7C4orf3CPSF7
Genes (60): SUDS3, SGTB, AMY2B, ACAP3, STS, CILP, SLC1A7, SCNN1D, UAP1L1, HSPA6, PTHLH, SFXN1, DNAAF8, FAM234A, CLIC5, CPSF7, MARK2, ARLN, SMCP, LGALS9, IPCEF1, CEP120, TEX28, HNRNPA3, HSPA1A, DTD2, TBX21, TAOK1, IPO7, ADAMTS8, SPAG8, LRRN2, SEC24D, MDM4, DUSP8, SNX10, ELAVL3, SOSTDC1, CES5A, MAGEB3, KLHL28, AHDC1, GALNT2, C17orf67, TRAF1, ANKRD1, CD1C, ARL2, EOLA1, ITLN2, CCDC93, FXYD5, COL4A2, PSMD4, FAM81A, VN1R2, EOLA2, ZNF354A, HKDC1, PRPS2
